Gene lists read by software from the paper's tables and supplementary files (Rummagene). Names were converted to human gene symbols, whatever the organism studied; row order is not kept.

Genes (12): COL5A1 COL4A2 COL6A2 COL1A1 COL17A1 COL18A1 COL5A2 COL8A1 COL6A3 COL4A1 COL3A1 COL1A2
Column: tcr-09-10-6246.nxml--Collagen_family
Caption: with no-significance because the number of the cases were too small for statistical analysis (**Table S4**)  The prognostic values of collagen isoforms in different subtypes of gastric cancer patients (Kaplan-Meier plotter)CasesCOL1A1DiffuseMixedCOL1A2COL3A1COL4A1COL4A2COL5A1COL5A2COL6A2COL6A3COL8A1COL17A1COL18A1

Paper: PMC8797647
